Paper: PMC5225129
Source: Rummagene, which extracts columns of genes from supplementary tables. Genes are given as human symbols even where the study used another organism, and not in the table's order.

Column: jat-24-19.nxml--Gene
Caption: **Table 4**  Candidate gene/SNPs related to response to statinABCG2SLCO1B1LDLRHMGCRCYP2D6
Genes (5): ABCG2, CYP2D6, HMGCR, LDLR, SLCO1B1
